Paper: PMC12259969
Source: Rummagene, which extracts columns of genes from supplementary tables. Genes are given as human symbols even where the study used another organism, and not in the table's order.

Column: 41746_2025_1850_MOESM3_ESM.xlsx-FP_1-Unnamed_19
Genes (19): DSTYK, CNTN2, MVK, FLT1, RAB38, ADAMTS12, FAM110C, RBBP5, IRF4, GABRG3, TYR, GRM5, SMIM38, TPCN2, TMCC2, NUAK2, OCA2, DCT, ALKAL2

Column: 41746_2025_1850_MOESM3_ESM.xlsx-FP_1-Unnamed_20
Genes (19): TGDS, EXOC2, DSTYK, SMIM38, TYRP1, SLC24A4, NUAK2, TMEM81, OCA2, KLHDC8A, SIK1, NOX4, TMCC2, ACTG1, HERC2, CRYBA1, RXFP3, SH3YL1, MYEOV

Column: 41746_2025_1850_MOESM3_ESM.xlsx-FP_1-Unnamed_21
Genes (26): NOX4, TYR, GRM5, PDE6G, IRF4, NPLOC4, LYST, SLC25A10, PDE3A, FEZ1, STT3A, TMCC2, RBBP5, CNTN2, TSPAN10, MYEOV, SLC45A2, SH3YL1, ACP1, DSTYK, TYRP1, ALKAL2, TPCN2, SMIM38, SLC24A4, EXOC2

Column: 41746_2025_1850_MOESM3_ESM.xlsx-FP_3-Unnamed_18
Genes (15): CNTN2, TMCC2, RBBP5, DSTYK, FAM110C, TPCN2, IRF4, RAB38, DCT, NUAK2, ADAMTS12, SMIM38, FLT1, ALKAL2, OCA2

Column: 41746_2025_1850_MOESM3_ESM.xlsx-FP_3-Unnamed_19
Genes (16): TMEM81, KLHDC8A, TYRP1, SLC24A4, NUAK2, SMIM38, MYEOV, TMCC2, RXFP3, HERC2, CRYBA1, SH3YL1, TGDS, DSTYK, ACTG1, EXOC2

Column: 41746_2025_1850_MOESM3_ESM.xlsx-FP_3-Unnamed_20
Genes (22): MYEOV, PDE6G, SLC25A10, ACP1, TPCN2, TMCC2, SMIM38, NPLOC4, PDE3A, SLC24A4, ALKAL2, SH3YL1, RBBP5, DSTYK, FEZ1, STT3A, CNTN2, EXOC2, LYST, TYRP1, SLC45A2, TSPAN10

Column: 41746_2025_1850_MOESM3_ESM.xlsx-FP_4-Unnamed_18
Genes (6): IRF4, ALKAL2, TYR, FAM110C, OCA2, GABRG3

Column: 41746_2025_1850_MOESM3_ESM.xlsx-FP_4-Unnamed_19
Genes (5): OCA2, NOX4, HERC2, EXOC2, SH3YL1

Column: 41746_2025_1850_MOESM3_ESM.xlsx-FP_4-Unnamed_20
Genes (6): TYR, SLC45A2, IRF4, SH3YL1, ALKAL2, ACP1

Column: 41746_2025_1850_MOESM3_ESM.xlsx-FP_5-Unnamed_18
Genes (8): OCA2, IRF4, GRM5, TPCN2, DCT, GABRG3, TYR, SMIM38

Column: 41746_2025_1850_MOESM3_ESM.xlsx-FP_5-Unnamed_19
Genes (8): SIK1, NOX4, MYEOV, TGDS, HERC2, OCA2, SMIM38, EXOC2

Column: 41746_2025_1850_MOESM3_ESM.xlsx-FP_5-Unnamed_20
Genes (7): SLC45A2, NOX4, SMIM38, TYR, GRM5, IRF4, TPCN2
